Paper: PMC6912064
Source: Rummagene, which extracts columns of genes from supplementary tables. Genes are given as human symbols even where the study used another organism, and not in the table's order.

Column: CAM4-8-7669-s002.docx-0-ABL1
Caption: with a pan‐cancer ctDNA panel (Qiyuan®, Origimed Co., Ltd) consisting of 329 genes (Table **S1**)  Click here for additional data file
Genes (29): ABL2, ACVR1B, ACVR2A, AKT1, AKT2, AKT3, ALK, AMER1, APC, APOBEC3B, AR, ARAF, ARID1A, ARID1B, ARID2, ASXL1, ATM, ATR, ATRX, AXIN1, AXIN2, AXL, B2M, BAP1, BARD1, BCL2, BCL2L11, BCL6, BCOR

Column: CAM4-8-7669-s002.docx-0-BCORL1
Caption: with a pan‐cancer ctDNA panel (Qiyuan®, Origimed Co., Ltd) consisting of 329 genes (Table **S1**)  Click here for additional data file
Genes (29): BCR, BLM, BMPR1A, BRAF, BRCA1, BRCA2, BRD4, BRIP1, CAMTA1, CARD11, CASP8, CBL, CCND1, CCND2, CCND3, CCNE1, CD274, CD79A, CD79B, CDC73, CDH1, CDK12, CDK4, CDK6, CDK8, CDKN1A, CDKN1B, CDKN2A, CDKN2B

Column: CAM4-8-7669-s002.docx-0-CDKN2C
Caption: with a pan‐cancer ctDNA panel (Qiyuan®, Origimed Co., Ltd) consisting of 329 genes (Table **S1**)  Click here for additional data file
Genes (29): CEBPA, CFTR, CHD2, CHD4, CHEK1, CHEK2, CIC, COL1A1, CRBN, CREB3L1, CREBBP, CRKL, CRLF2, CSF1R, CSK, CSNK1A1, CTCF, CTNNA1, CTNNB1, CUL3, CXCR4, CYLD, CYP2D6, DAXX, DDR2, DICER1, DNMT3A, DOT1L, DPYD

Column: CAM4-8-7669-s002.docx-0-EGF
Caption: with a pan‐cancer ctDNA panel (Qiyuan®, Origimed Co., Ltd) consisting of 329 genes (Table **S1**)  Click here for additional data file
Genes (29): EGFR, EP300, EPHA3, EPHA5, EPHA7, EPHB1, ERBB2, ERBB3, ERBB4, ERCC1, ERRFI1, ESR1, ETV6, EZH2, FAM135B, FANCA, FANCC, FANCD2, FANCE, FANCG, FANCM, FAS, FAT1, FAT3, FAT4, FBXW7, FGFR1, FGFR2, TENT5C

Column: CAM4-8-7669-s002.docx-0-FGFR3
Caption: with a pan‐cancer ctDNA panel (Qiyuan®, Origimed Co., Ltd) consisting of 329 genes (Table **S1**)  Click here for additional data file
Genes (29): FGFR4, FH, FLCN, FLT1, FLT3, FLT4, FOXL2, FOXP1, FUBP1, FUS, FYN, GATA1, GATA2, GATA3, GATA4, GLI1, GLI3, GNA11, GNAQ, GNAS, GRIN2A, H3-3A, HDAC9, HGF, HNF1A, HRAS, HSP90AA1, IDH1, IDH2

Column: CAM4-8-7669-s002.docx-0-IGF1R
Caption: with a pan‐cancer ctDNA panel (Qiyuan®, Origimed Co., Ltd) consisting of 329 genes (Table **S1**)  Click here for additional data file
Genes (29): IKZF1, IL7R, INPP4B, ITK, JAK1, JAK2, JAK3, JUN, KDM5A, KDM5C, KDM6A, KDR, KEAP1, KIT, KMT2A, KMT2C, KMT2D, KRAS, LMO1, LRP1, LRP1B, LZTR1, MAP2K1, MAP2K2, MAP2K4, MAP3K1, MAP3K13, MCL1, MDM2

Column: CAM4-8-7669-s002.docx-0-MDM4
Caption: with a pan‐cancer ctDNA panel (Qiyuan®, Origimed Co., Ltd) consisting of 329 genes (Table **S1**)  Click here for additional data file
Genes (29): MED12, MEN1, MET, MGMT, MLH1, MPL, MRE11, MSH2, MSH6, MTOR, MUTYH, MYC, MYCL, MYCN, MYD88, NBN, NCOA2, NCOR1, NEK11, NF1, NF2, NFE2L2, NFIB, NFKBIA, NOTCH1, NOTCH2, NOTCH3, NOTCH4, NPM1

Column: CAM4-8-7669-s002.docx-0-NR4A3
Caption: with a pan‐cancer ctDNA panel (Qiyuan®, Origimed Co., Ltd) consisting of 329 genes (Table **S1**)  Click here for additional data file
Genes (29): NRAS, NRG1, NRG3, NSD1, NSD2, NTRK1, NTRK2, NTRK3, NUP93, PALB2, PARP1, PARP4, PAX5, PBRM1, PDCD1, PDCD1LG2, PDGFRA, PDGFRB, PIK3CA, PIK3CB, PIK3CD, PIK3CG, PIK3R1, PIK3R2, PMS2, POLB, POLD1, POLE, PRKN

Column: CAM4-8-7669-s002.docx-0-PPP2R1A
Caption: with a pan‐cancer ctDNA panel (Qiyuan®, Origimed Co., Ltd) consisting of 329 genes (Table **S1**)  Click here for additional data file
Genes (29): PRDM1, PREX2, PRKACA, PRKCI, PRKDC, PRSS1, PRSS8, PTCH1, PTEN, PTPN11, QKI, RAC1, RAD50, RAD51, RAD51C, RAF1, RANBP2, RARA, RB1, RBM10, RECQL, RET, RHOA, RICTOR, RNF43, ROCK1, ROCK2, ROS1, RPTOR

Column: CAM4-8-7669-s002.docx-0-RUNX1
Caption: with a pan‐cancer ctDNA panel (Qiyuan®, Origimed Co., Ltd) consisting of 329 genes (Table **S1**)  Click here for additional data file
Genes (29): RUNX1T1, SDHA, SDHB, SDHC, SDHD, SETBP1, SETD2, SF3B1, SIK1, SLIT2, SMAD2, SMAD3, SMAD4, SMARCA4, SMARCB1, SMO, SNCAIP, SND1, SOCS1, SOX2, SOX9, SPEN, SPINK1, SPOP, SPTA1, SRC, SRSF2, SSX1, STAG2

Column: CAM4-8-7669-s002.docx-0-STAT3
Caption: with a pan‐cancer ctDNA panel (Qiyuan®, Origimed Co., Ltd) consisting of 329 genes (Table **S1**)  Click here for additional data file
Genes (28): STAT4, STK11, SUFU, SYK, TBX3, TCF7L2, TERT, TET1, TET2, TFE3, TGFBR1, TGFBR2, TOP1, TOP2A, TP53, TP63, TSC1, TSC2, TSHR, U2AF1, VEGFA, VHL, WEE1, WEE2, WT1, XPO1, XRCC3, ZNF750
